Paper: PMC3559846
Source: Rummagene, which extracts columns of genes from supplementary tables. Genes are given as human symbols even where the study used another organism, and not in the table's order.

Column: pone.0054958.s005.doc-0-Gene_Symbol
Caption: expression was significantly and positively correlated with copy number changes in ulcerated melanomas (p<0.05, **Table S3**)  Genes for which expression significantly positively correlate with copy number changes in ulcerated melanomas. (DOC)  Click here for additional data file
Genes (147): ANKRD22, IL36G, LIMK2, CSTA, XDH, GRHL3, EHF, EPHA4, SLC1A6, GRHL1, LAMB3, GATA3, ME1, ELOVL4, SACK1C, IL37, WNT5A, DEFB1, KLF5, GRAMD1C, PLEKHA1, SERPINB13, ELOVL7, CYP3A5, CA12, CCDC3, FGFBP1, SPINT2, PTPN3, PDLIM1, PALLD, TJP2, SOX7, EML1, ZNF682, NDEL1, ANO9, CLIP4, NIPAL2, KRT16, RIN2, CD207, AJUBA, ESRP1, PDZD2, CSNK1A1, GJA1, KRT23, HOPX, PID1, PERP, REL, AHNAK2, PPP2R3A, HSD11B1, C1orf116, NFATC3, TPBG, BICD2, MAGI1, TNFSF10, SORCS2, EGLN3, EPS8L1, TGM5, PPP1R14C, DSG3, TP63, HOOK1, BCL11A, MYO5B, ARHGEF5, PATJ, ABCA12, DIPK2A, ACP3, SERTAD4, SDCBP2, NEBL, CLCA2, SEMA3F, OSR2, MSMO1, PRSS3, IL1RN, RASGEF1B, DMKN, TACC2, SMAD1, MAP3K8, ITPRID2, SERPINB12, ADGRL2, PARD3, IL1R2, CYP2E1, SPINK5, TPD52L1, CDA, RHOD, ARAP2, RAB3D, CXCL14, JUP, SDC1, LAMP3, STON2, NEB, MPP7, TGM1, NDRG2, DEGS1, ELL2, BNC1, CLTB, MPZL2, RPTN, GJB6, IL20RA, CSRP2, NHSL3, CARD18, PADI1, PKP1, ALDH3A1, KLK5, PTGER3, TM4SF1, FLNB, AKR1C1, COL6A5, VAV3, INAVA, ABLIM1, RBP1, LYSMD4, SLC22A23, ALDH3B2, NDFIP2, GIPC2, GPR15LG, RXRA, BSPRY, ZFP36L1, PAWR, AMPD3, GBP6

Column: pone.0054958.s004.doc-0-Gene_Symbol
Caption: the differentially expressed genes were downregulated (987 genes, Table S1), whereas only 93 genes (**Table S2**)  Upregulated genes (N = 93) in ulcerated melanomas. (DOC)  Click here for additional data file
Genes (68): SOX10, FAM161A, CTNNB1, SNX8, MYEF2, PHACTR1, SULF1, PABPC1L, METRN, RHPN2, MTBP, GOLM1, ANKRD6, BICD1, CD320, ETV5, ZFYVE16, PHLDA1, FOXD3, ARHGEF2, SHC4, PLEKHH1, APOC1, FPR1, SPRY4, MAP3K12, NR2F1, ZNF827, APOE, FXYD5, AKT3, ZNF618, ACSL3, PRKD1, SDC3, SNRPN, EPOR, ST3GAL5, GAS2L3, SPP1, AKAP12, S100A1, TLR4, MSI2, AP1S2, MATR3, MARCKSL1, GNG7, CCR1, SERPINE2, EDNRB, FARP1, CMTM7, TRIB2, CLMN, DUSP4, AKR1B1, CDC25A, DLC1, RENBP, CEACAM1, LHFPL2, THEM4, ISYNA1, CDC20B, QPRT, RHOBTB3, SLC4A4
